Paper: PMC12849414
Gene lists read by software from the paper's tables and supplementary files (Rummagene). Names were converted to human gene symbols, whatever the organism studied; row order is not kept.

Column: 40246_2025_895_MOESM3_ESM.xlsx-ST9-Unnamed_1
Genes (23): AFF4, BDNF, CARTPT, DYRK1B, GHSR, GNAS, KSR2, MBD5, MC3R, MC4R, MCHR1, NTRK2, NUCB2, PCSK1, POU3F2, PTEN, RAI1, SETD2, SH2B1, SLC35D3, TBX3, UCP1, WNT10B
